Gene lists read by software from the paper's tables and supplementary files (Rummagene). Names were converted to human gene symbols, whatever the organism studied; row order is not kept.

Genes (6): IL10, CD163, IL6, CD86, MMP13, HSPA1A
Column: sciadv.aej0289_sm.pdf-2-Target_gene

Paper: PMC13763856
